Gene lists read by software from the paper's tables and supplementary files (Rummagene). Names were converted to human gene symbols, whatever the organism studied; row order is not kept.

Genes (38): AMER1, APC, ARID1A, ATM, AXIN2, BCL9L, BRAF, BUB1B, CDC27, CTNNB1, EP300, ERBB2, FBXW7, HLA-A, HLA-B, HLA-C, HNF4A, KRAS, LIFR, MBD6, NF1, NRAS, NUGGC, PCBP1, PIK3CA, PIK3R1, POLE, RNF43, SMAD3, SMAD4, SMARCA4, SOX9, TCF7L2, TGIF1, TP53, UBR5, WBP1, ZFP36L2
Column: 41467_2022_35134_MOESM4_ESM.xlsx-Figure_1c-Unnamed_1

Paper: PMC9729215
